Paper: PMC11428261
Gene lists read by software from the paper's tables and supplementary files (Rummagene). Names were converted to human gene symbols, whatever the organism studied; row order is not kept.

Column: oc4c01010_si_002.pdf-0-S3
Genes (9): FAU, RPS17, RPS19, RPS20, RPS23, RPS25, RPS27, RPS28, RPS29
